Paper: PMC7578224
Gene lists read by software from the paper's tables and supplementary files (Rummagene). Names were converted to human gene symbols, whatever the organism studied; row order is not kept.

Column: Table_2.DOCX-0-Gene_Symbol
Caption: the 278 genes with a more than twofold decrease in short-term cultured ORS cells (**Supplementary Table S2**)  List of genes with a more than twofold decrease in short-term cultured ORS cells  Click here for additional data file
Genes (155): EPGN, KRT1, SPINK1, ODAPH, ICAM1, CCN2, TNFAIP3, KPNA2, KAT8, CCNE1, DRAM1, CNFN, CSMD3, TEAD2, FJX1, CARD6, THBS1, KIF3C, ZNF257, KAT2A, A2ML1, BICC1, LOC105369669, KIAA1549L, NCCRP1, ERV3-1, ITGB4, SCEL, GANC, PLCG1, ZNF117, LYPD5, CPA4, MMP12, LCE6A, C20orf96, NFKBIZ, C1orf74, TRIML2, UBC, FLG, DEFB103A, KCNJ15, SPRR2B, DAB2, DDR1, SPRR3, KLK6, SLC37A1, SPINK5, LCE1F, IGFL1, GLA, INHBA, ROS1, ZNF737, HSPA1A, CSF2, LCE3E, SGK1, CENPT, CEACAM5, CXCL8, ZNF91, TMEM98, RNF152, VCAN, S100A12, CXCL10, MT1B, FCHSD1, NLRP10, AMTN, FLG2, MRGPRX3, FANCM, FAP, KPRP, SYT14, SPRR2G, SNRNP70, BEX1, ZBED2, SMURF2, ZNF681, NUAK1, CXCL5, CXCL11, TGM2, MARVELD1, TBX3, MAP3K8, ADGRA3, CEACAM6, ITGA2, TNFSF10, GJB2, KNSTRN, RPS2, PPP4R4, TRAF1, SLC46A3, ZNF675, GPAT4, PGGT1B, RPGRIP1L, CRCT1, HNRNPA3, MT2A, IL24, SAA1, MMP13, STC1, SLC6A14, KRT6C, SETBP1, IGSF3, SERPINB13, ITGB6, SPRR4, DEPP1, SEMA7A, S100A7, MT1X, ZNF724, FGF5, RPTN, HSPA8, KYNU, PGM2L1, DRC11, CXCL1, IL6, NOP56, NEFM, FANK1, LCE3D, NEIL1, SPRR1A, TNF, NEFL, ENC1, KRTAP2-3, KCTD11, SERPINB4, AMIGO2, IGFL3, HEPHL1, IL36G, MUCL1, KRTAP19-1, PI3, SNRPN, KRT34, LCE1A

Column: Table_1.DOCX-0-Gene_Symbol
Caption: the 144 genes with a more than twofold increase in short-term cultured ORS cells (**Supplementary Table S1**)  List of genes with a more than twofold increase in short-term cultured ORS cells  Click here for additional data file
Genes (130): ZBTB8A, SMOC1, ARMCX3, CDC6, SPACA5, GPCPD1, ALDH6A1, GOLPH3L, PITPNM3, ARFGAP3, SP4, ERO1B, COBLL1, DNAJB9, DNMT3B, CYP3A5, SGCG, FAM241A, LMAN1, SLC7A11, E2F7, CERS3, CCNB1IP1, CCNA1, CORO2A, ZC3H6, CTBS, H2AC21, SAT2, GOLT1A, RAB33B, CD274, PER3, PAN2, CYB561, SLC50A1, RWDD2A, RUBCNL, SMDT1, RGS16, NR1D1, NFXL1, DNAJC3, LIN52, BARX2, RAB27A, H2BC15, GFPT1, TMEM47, SEC23B, HMGB2, RPS15A, MIS12, CADPS2, FRRS1, MIF4GD, HID1, ABI3BP, GDF15, DERL2, ABHD4, ERLEC1, NEDD4, ZNF14, LYSMD3, DNAJC27, FOXA2, SEL1L, TENT5A, NUCB2, P2RY1, ATP6V0D2, NID1, SLC10A7, ERICH2, EPCAM, WFS1, CYP39A1, DDIT3, FKBP5, UAP1L1, CCDC163, TULP3, CA5B, CDK2AP2, SLC22A3, BCAM, UPP1, TMEM116, ARRDC3, SGTB, BLNK, PEG10, H3C11, SHISA4, ZBED3, GPNMB, ARL13B, AMZ2, ERN1, MYDGF, FGF2, SLC16A7, BHLHA15, PLA2G12A, KITLG, CLGN, ALPK1, PGM3, LAMP3, EAF2, AMN1, FIBIN, SMIM14, MARVELD2, MBOAT1, FBLN1, NGF, PRPSAP2, ANAPC16, SEC11C, PARM1, UNC5B, RPS6KA6, BLVRB, ARG2, ARHGAP42, CLEC18A, LARP1B, HSPA13
